Paper: PMC6224563
Source: Rummagene, which extracts columns of genes from supplementary tables. Genes are given as human symbols even where the study used another organism, and not in the table's order.

Column: 41467_2018_6920_MOESM3_ESM.xls-Sheet1-Unnamed_5
Caption: the newly discovered BPH/LUTS variants. Especially noticeable was the high fraction of risk loci (**1**)  Supplementary Data 1
Genes (12): BET1L, CLPTM1L, CTAGE1, DNAJC1, FGFR2, GATA5, PAPOLG, RNASEH2B, STARD4, TBX3, TBX5, WDR11
